Paper: PMC12274465
Gene lists read by software from the paper's tables and supplementary files (Rummagene). Names were converted to human gene symbols, whatever the organism studied; row order is not kept.

Column: 41598_2025_11457_MOESM1_ESM.xlsx-GSE104749-Gene_symbol
Genes (184): ACVRL1 ADAMTS2 ADGRF1 ALAD ALDH3B2 ANGPT1 ANKRD65 ANO4 AOX1 APLNR AQP3 ARMCX1 ASPM ASPN AURKA AURKB B3GNT8 BICD1 BIRC5 BLM BUB1 CAMKK2 CCDC178 CCDC8 CCNB1 CD300LG CDC45 CDC6 CDK1 CDKN3 CDT1 CENPF CENPM CENPU CHST9 CIB4 CKS2 CLCA2 CLCA4 CLMB CLSTN2 COL10A1 COL4A6 CPAMD8 CWH43 CYP3A5 CYP3A7-CYP3A51P CYP4F2 DEFB132 DGKA DLX1 DLX2 DPP4 DSC3 DTL DUOXA1 E2F8 ECT2 EFS EPHA5 EXO1 FADS2 FAM111B FAM135A FANCB FOXQ1 FRMD5 FTCD GALNT5 GATA3 GINS1 GPD1L GSTM2 GSTO2 HAPLN1 HMGCLL1 HMMR HOXD10 HOXD13 ICA1 ID1 ID4 INHBA ITGBL1 JAKMIP1 KCNK3 KCNN3 KCTD15 KIAA0319 KIF18B KIF4A KIF9 KITLG KLF8 KRABD1 KSR1 LAMB4 LBH LIN7A MAPK7 MCM4 MELK MGAT5B MICAL2 MUC3B MYC NBL1 NCAPG NDRG2 NEFH NRXN1 NUF2 NUSAP1 OCLN ODAM OIP5 P2RY1 PBK PCLAF PDE8B PHYHIPL PLEK2 PON3 PRC1 PRR11 PSMD5 PTGDS PTGER3 PTX3 PURA RACGAP1 RAVER2 RBFOX3 RFPL1 RNF128 RNFT2 RRM2 SCPEP1 SEC14L2 SHCBP1 SHISA9 SHROOM1 SIDT1 SKA3 SLC14A1 SLC16A5 SLC22A17 SLC25A15 SLC39A2 SLC7A8 SMPDL3B SOWAHA SOX15 SPC25 SRPX ST6GALNAC2 ST8SIA1 STXBP5L SULF1 SYT16 TBL1XR1 TFF3 TGM4 THBS2 TMEM132A TOP2A TPX2 TRIB1 TRIM29 TRIP13 TRPM4 TTLL7 TYMS UBE2C UHRF1 UNC5D UNC80 VAX2 VCAN VSIG2 VSNL1 YPEL1 ZNF367 ZNF750

Column: 41598_2025_11457_MOESM1_ESM.xlsx-GSE46602-Gene_symbol
Genes (420): ACADL ACP3 ACSF2 ACSM1 ACSS3 ADD3 ADIRF AFAP1L2 AFF3 AGPAT3 AGR2 AGTR1 AJUBA AK5 AKIRIN1 ALDH3A2 ALDH3B2 AMACR AMOTL1 ANG ANGPT1 ANKH ANOS1 ANTXR2 ANXA2 AOC1 AOX1 APOC1 ARHGAP23 ARHGAP32 ARHGAP33 ARHGEF26 ARHGEF40 ARMCX1 ASPN ATN1 ATP11B ATP8B4 ATRNL1 AURKA AUTS2 AVPI1 B3GAT1 BASP1 BCL11A BCL2L11 BEX1 BICD1 BIRC5 BORCS5 BST2 C2orf72 CACNA2D1 CALD1 CAMKK2 CAPG CARTPT CAV2 CCK CCL2 CD177 CD38 CDC14B CDK9 CDKN1C CELSR1 CENPU CEP15 CFAP91 CFD CGREF1 CHN2 CHRM1 CITED1 CLDN3 CLDN7 CLIP4 COL12A1 COL17A1 COL27A1 COL4A5 COL4A6 COL7A1 COL8A1 COMP CPA6 CPAMD8 CPLX3 CPM CRACR2B CRAT CREM CRISPLD2 CRYAB CSRP2 CSTA CTHRC1 CTSB CXCL14 CYFIP2 CYP1B1 CYP2J2 CYP3A4 CYP3A5 CYP4B1 CYP4X1 CYYR1 DEFB1 DIO2 DIPK1B DKK3 DLG4 DLX1 DNAH5 DNAJC7 DNMBP DPT DPYS DRC11 DSC3 DST DUOX1 EBP ECT2 EDN3 EFEMP1 EFHD1 EFS EGFR ELL3 EMCN EML5 ENC1 EPB41L4A EPHA5 ETS2 ETV5 F5 FABP5 FADS2 FAM107A FAM222A FAM43A FASN FBP1 FBXO17 FGFR2 FHDC1 FHL2 FLRT3 FLT1 FMO5 FOXQ1 GABBR1 GART GAS1 GATA3 GCNT1 GCNT2 GDF15 GGA2 GGT7 GIPR GJB1 GLYATL1 GMDS GMNN GNB5 GPC1 GPR160 GPRC5B GPX3 GRAMD1A GREM1 GSTM1 GSTM2 H2AC25 HGD HIP1 HIVEP2 HOXC4 HOXC6 HOXD10 HPN ID4 IFNLR1 IGF1 INHBA IRS1 ITGB4 ITGBL1 KCNH8 KCNJ8 KCNK3 KDR KIAA1210 KIF1A KIF5C KLK11 KRT14 KRT15 KRT23 KRT5 L3MBTL4 LAMA3 LAMB3 LAMP5 LGALS3BP LGR6 LPAR6 LPIN1 LPXN LSAMP MACIR MAGI2 MALL MAZ MB MCC MCOLN2 MECOM MEIS2 MEOX1 MGAT4A MICAL2 MME MMP19 MOXD1 MPPED2 MPZL2 MRPL17 MRPL4 MS4A8 MSMB MTSS1 MUC1 MUC3A MYC MYOF NAB1 NAV2 NBL1 NCAPG NDRG2 NECTIN1 NEDD9 NEFH NEK5 NINL NIPAL3 NOX4 NPR2 NR3C1 NRG1 NSG1 NTN4 NTNG2 NTRK3 NUP210 OCLN OSBPL6 OTUD7B P3H2 PAK1IP1 PANK2 PARM1 PARP6 PCDH7 PCP4L1 PDCD2L PDE11A PDE4B PDE8B PDK3 PDK4 PDLIM5 PDPN PDXDC1 PDZD8 PEBP4 PENK PGAP1 PHF14 PHLDA1 PI15 PKIB PKP1 PLAGL1 PLEKHS1 PLG PLPP3 PPARGC1A PPP1R14B PPP1R3B PPP1R9A PRDM8 PRKCA PROK1 PRR15L PRRG4 PTGDS PTN PTP4A3 RAB17 RAB30 RAB39B RABEP2 RAD51B RAP1GAP RBP7 RCAN3 RECQL4 RELN REPS2 REXO2 RGCC RGS10 RGS17 RLN1 RNASE4 RNF144A ROR2 RPL22L1 RRM2 S100A2 S1PR5 SACK1B SART1 SCUBE3 SDC1 SEMA6D SERPINB5 SFMBT2 SFRP4 SH3BGRL2 SHROOM4 SIK1 SIM2 SKIL SLC14A1 SLC18A2 SLC19A1 SLC2A5 SLC43A1 SLC5A1 SMOC1 SMOC2 SNAI2 SNX22 SOD3 SORD SOX4 SOX7 SPATA2 SPATA6 SRD5A2 SRM ST14 ST6GALNAC1 STC1 STIL STON2 STX19 SULF1 SULT2B1 SUPT3H SV2B SYNGR1 SYNJ2 SYT9 TARP TBC1D1 TFCP2L1 TGFB3 THBS4 THSD4 THY1 TLE2 TMC5 TMEM121B TMEM144 TMEM165 TMEM237 TMEM252 TMEM45B TMLHE TNS4 TOP2A TP63 TRAF3IP2 TRIB3 TRIM29 TRPM4 TRPM8 TSC22D3 TSHZ3 TTC22 TTLL12 UBE2B UQCC3 USP31 VEGFA VSNL1 VWA5A WFDC2 WIF1 WIPF3 ZBTB20 ZHX2 ZIC2 ZNF30 ZNF394 ZNF440 ZNF483 ZNF532 ZNF577 ZNF655 ZNF711 ZNF81 ZNF827

Column: 41598_2025_11457_MOESM1_ESM.xlsx-GSE212215-Symbol
Genes (387): ABHD8 ACACA ACBD4 ACSF3 ADAM2 ADAM33 ADAMTS13 ADCY3 ADCY5 ADGRA2 AK5 AKR1C1 AKR1C2 AMACR ANKRD18A ANKRD30A ANKRD34B ANKRD65 ANXA1 ANXA6 AOC3 APOL1 ARFGEF3 ARHGDIG ARHGEF25 ARHGEF26 ARSG ASB2 ASF1B ATG12 ATIC ATP1B1 ATP2A1 ATP7B ATP8A2 AURKB B3GNT6 B3GNT9 BICD1 BIRC5 BNIP1 BTBD3 C12orf42 C1QTNF1 C8orf34 C9orf152 CACNA1D CACNA1I CAMK2B CAMKK2 CANT1 CAVIN1 CBS CBX6 CCDC141 CCDC69 CCNB2 CCNF CD14 CDC42EP1 CDC42EP3 CDC45 CDCA2 CDCA8 CEBPZOS CELF5 CENPA CENPC CENPF CENPN CFAP57 CFAP65 CFD CGREF1 CHML CHODL CHRM3 CHRND CIMAP1D CIT CLDN3 CLDN7 CLDN8 CLEC11A CLEC5A CMC2 CNN1 COL28A1 COL6A2 CPNE7 CPPED1 CSPG4 CSRP1 CXCL9 CYBA CYP3A43 CYS1 DACT3 DBNDD1 DCBLD2 DCHS1 DDC DENND6A DES DEUP1 DHCR24 DHX34 DIO1 DISP2 DISP3 DLD DNAH5 DNAH8 DNASE2B DOK4 DTX4 EEF1A2 EFNB1 EGF EHD2 ELAVL2 ELOVL2 EMILIN1 EMP2 ENDOD1 ENOX1 EPHA6 EPHA8 ERAP1 ERVMER34-1 ESAM ESCO2 F2RL2 FAM221A FAM227A FASN FBXO2 FCGRT FHL2 FLNA FOXC1 FOXO6 FRMPD3 GAS6 GCNT1 GDF15 GJC1 GLP1R GNAL GOLGA6L1 GPC1 GRHL2 GRM4 GSTP1 H3-7 HACD2 HBA1 HBA2 HBB HCN2 HEPHL1 HEYL HFE HIC1 HJURP HOOK1 HOOK3 HOXC5 HTRA1 ID4 IGFBP4 IGFBP7 IGLON5 IGSF9 INSYN1 IQANK1 IQGAP3 ISX ITGA3 ITGA7 ITM2B IYD JCHAIN JPH2 KANK2 KANK3 KCNC1 KCNJ11 KCTD17 KIF14 KIF18B KIF6 KIFBP KLHL5 KLK12 KLK15 LARGE1 LMO2 LMO4 LMOD1 LOC101929805 LOC102723407 LOC102723996 LOC102724560 LOC105374298 LOC112268458 LRP2 LRRC9 LTB4R2 LYNX1 MAPK15 MAPK8IP2 MARVELD1 MATN2 MCAM MDH2 MEX3A MFNG MICALL1 MIOX MKI67 MMP2 MREG MSH5 MSRB3 MT-CYB MT-ND2 MT-ND5 MT-ND6 MTG2 MUC2 MXRA7 MYC MYH11 MYL9 MYLK MYO10 MYT1L NALF2 NDN NEDD4L NES NETO1 NEURL1B NHLH2 NKAIN1 NOTCH1 NR2F1 NT5DC2 NT5DC3 NUCLEOLIN NUP210 NUSAP1 OR14A2 OSR2 OTOF OTUD6B PAIP2B PATE2 PAX2 PBK PCDHA12 PCDHGA10 PCSK7 PDLIM5 PEX5L PGF PGM5 PHC3 PHF8 PHOSPHO1 PKDCC PLCD3 PLEKHF1 PLXND1 PNRC1 POLE POLQ PPP1R16B PPP1R9A PRAME PROP1 PRR16 PTGDS PTGIS PTPRT PYCR1 RARRES1 RARRES2 RASL12 RELN RGS19 ROR2 RRM2 RSBN1L RTKN2 SCARF1 SDK1 SEMA6B SFTPB SGTB SH2B3 SHANK2 SHANK3 SIM2 SLC12A8 SLC15A2 SLC19A2 SLC22A24 SLC22A31 SLC34A1 SLC45A2 SLC7A1 SLC7A11 SMARCD3 SMTN SOD3 SOX18 SPAG5 SPAG6 SPEG SPON1 SPPL2A SRCIN1 SRD5A2 SYNJ2 SYNPO SYNPO2 SYT4 TAGLN TDRD1 TDRD5 TERB2 TESMIN TFF3 TGFB1I1 TGFB3 THBS4 TLE2 TMEM107 TMEM158 TMEM200B TMEM35A TMOD3 TMTC4 TNS1 TOP2A TOP3A TPM1 TPM2 TPO TPTE TPX2 TRIM36 TRNP1 TROAP TRPM4 TRPM8 TUBA1A TUBB6 TWIST2 TXNDC15 UCK2 UNC5A USP54 VARS1 VASH1 VIM VWA1 VWA5A WNK3 WTIP ZBTB14 ZBTB16 ZEB2 ZFTA ZMAT4 ZNF141 ZNF219 ZNF239 ZNF516 ZNF577 ZNF605 ZNF649 ZNF853 ZP1 ZWINT
